Paper: PMC3310876
Gene lists read by software from the paper's tables and supplementary files (Rummagene). Names were converted to human gene symbols, whatever the organism studied; row order is not kept.

Column: pone.0033413.s004.doc-0-Gene_target
Caption: for quantification of mRNA induction of a large panel of cytokines and chemokines genes (**Table S1**)  List of immune markers analyzed by transcriptomic approach. (DOC)  Click here for additional data file
Genes (69): ACKR4 CCL1 CCL11 CCL17 CCL19 CCL20 CCL21 CCL22 CCL24 CCL25 CCL26 CCL27 CCL28 CCL3 CCL4 CCL5 CCL8 CCR1 CCR10 CCR2 CCR3 CCR4 CCR5 CCR6 CCR7 CCR8 CCR9 CD70 CX3CL1 CX3CR1 CXCL10 CXCL11 CXCL14 CXCL16 CXCL2 CXCL3 CXCL5 CXCL9 CXCR1 CXCR2 CXCR3 CXCR4 CXCR5 CXCR6 EBI3 IL10 IL10RA IL10RB IL15 IL17A IL17F IL22 IL22RA1 IL23A IL31 IL36G IL6 IL6R OSM OSMR PPBP STAT3 TLR2 TLR4 TLR9 TNFSF10 TSLP XCL1 XCR1
